Paper: PMC6867971
Source: Rummagene, which extracts columns of genes from supplementary tables. Genes are given as human symbols even where the study used another organism, and not in the table's order.

Column: fped-07-00475.nxml--Unnamed_0
Caption: In multiple linear regression of the 12 analytes on each stem cell line (Tables 6–**8**)  Associations of cord blood analytes and cord tissue-derived CD105+ mesenchymal stem cells, stratified by BPD outcomeAnalyteEGFANG-2G-CSFBMP-9ENGET-1IL-8HGFHBEGFPGFFGF-2VEGF-A
Genes (7): EGF, GDF2, ENG, HGF, PGF, HBEGF, FGF2
